Paper: PMC4045235
Source: Rummagene, which extracts columns of genes from supplementary tables. Genes are given as human symbols even where the study used another organism, and not in the table's order.

Column: supp_JME-14-0029_Supplementary_table_2.xls-Affy_ID_to_gene_ID_conversion_d-Gene_ID
Caption: Supplementary Data
Genes (614): PLA2G4A ALDH1B1 KRT18 PCSK5 BAALC VIT PDLIM1 DOCK4 SCG2 PDE5A ADAM12 PODXL ZNF25 IGSF10 FGF18 BCL11B GIMAP2 TJP2 FGF7 SMIM43 LPXN STEAP3 DNM1 PDGFD TOB1 BHMT2 INSIG1 TMEM167A GRIK2 CNTN3 ID2 LHX8 DKK2 PLCL1 CD109 IL18R1 RIMS1 KIT CYP3A5 RAB3B ANO4 SGCG PLK2 AUTS2 ABCA9 MAB21L1 GPR37 TEAD1 PRR11 STC1 ADARB1 ASPM PDLIM4 PPM1L CERS6 LAMA1 TNKS2 SLC38A4 ARRDC4 TNFSF18 RTN2 ITGA4 FGFR2 TES GDF5 PRKG2 EMCN PRELP OMG HLA-DRB4 DAAM2 KLF5 HSPB6 ST8SIA1 CLGN MMP10 TSPAN11 TPX2 CYP19A1 CALB2 RABGGTB PTN TUSC3 HHEX EFNB2 NTN1 SNX10 FOXP2 WNT4 CDH10 HSD17B6 IGFBPL1 NR4A3 DAAM1 SAMD12 BCL11A CYB5R2 TP53INP1 HLA-DRB1 CALD1 TLK1 PLAAT3 SULF1 TBC1D8 RETREG1 ITGA3 OBSL1 CPXM2 IGF2BP3 PKIA HOXD8 HSD17B2 GALNT16 DIRAS2 EPHA4 LRRC15 TAFA5 TNFSF4 EIF2AK4 ENPP1 KCTD6 ISLR ZBTB18 EDN3 PKDCC FOXD1 NLGN4X PPP1R14A RABGAP1 FOLR1 SERPINB7 GPRC5B SLC4A11 RNF41 DIO2 PLEKHG4 DSEL MN1 TFPI2 TOX GATA2 PTS SERPINB9 HES1 WFDC1 COL4A2 NTN4 ADA PSG1 KCNJ15 SGPP1 LNX1 HOXC4 SELENOP PSG3 SLC4A3 CNKSR2 PDCD6 CLU SLC6A15 RCN2 FNDC1 STON2 GJC1 TYMS COL7A1 DPYSL4 HRK IGFBP7 NFIX GFPT2 SERPINB2 GPR68 PDE4B SPATA18 HSPA12B GALNT14 DKK3 WIPF3 DAPK1 MARVELD2 PALLD MFAP5 MAP2 FMN2 LIPA CACHD1 PRUNE2 SCD SEL1L3 B4GALT1 CYP3A7 LMOD1 DENND2A MSMO1 CRIP2 SLC1A2 ADAMTSL4 RGS7 PAX3 TTC39C C1QBP CFD NYNRIN CSGALNACT1 PTGR3 MRPL43 PRSS12 CSRP1 CTSC PLEKHG1 LRBA TFAP2A SLIT3 WNT2 TLN2 PGAP1 CASK LXN EN1 AFF3 ANKRD1 LMO2 CMPK2 GAL3ST4 DNAI3 BNC1 HOXD4 SNCA SPRY1 JPH2 CADM1 IGFBP5 KCNK2 HLA-DRA ITIH5 NOVA1 MTSS1 F2R VEZF1 CGNL1 KLF9 DDIT4L NR3C2 KITLG TMEFF1 HMCN1 BEX1 PAWR ANGPTL4 HOXA9 RAB12 CAP2 CLIC2 EZR DNAJC6 SIM2 LYN MYOZ2 EVA1A ANXA3 PTGER3 HOXC9 SLC44A1 PGM5 TRIM59 NXN NRG1 HOXA3 CLDN11 DYNC1I2 COL14A1 FRMD4A HLA-DRB3 BDNF CCN4 B3GLCT TMEM200A GYG2 SYNPO2 HOXD10 COL4A1 SNED1 EDN1 CDH6 BCAT1 HOXA10 CNIH3 ARMC9 PLPPR4 GLDN GHR GAS7 SOHLH2 OLFM1 NRP2 CES1 PSG2 PSG4 SCP2 PLPP3 HGF COL3A1 PRRG3 GXYLT2 IL13RA2 EBF3 PRDX6 RGS3 RASGRP1 HOXA5 RSPO3 PSG8 DPT ITGA8 JAM2 CD36 MYL9 ADAMTSL1 HLX FABP3 HOXA7 KCNK6 CPE BAMBI INS-IGF2 COL12A1 PTGDS LPAR6 THRB TRPC6 NID2 KCTD12 PTX3 APOD GUCY1B1 TM4SF20 ADAMTS5 LGR5 GPC6 MET PDGFA PITX2 TNFAIP6 CHN2 CACNB2 SEMA3C OPN3 CD74 SLC9A9 SEPTIN10 PCLAF NCOA2 CAPG CNN1 IRX2 ISM1 TRIM16 OXTR PDLIM7 MYLK RHBDF2 TIMP3 SERPINE2 INMT PLXDC1 IL15 PRR5L ITGB1BP1 ALDH1A1 THBD CCDC85A PROCR HLA-DPB1 GPM6B SLC16A3 SLC47A1 GSAP AHRR BMP2 TLE4 CORO2B LEP TSTD1 EHD3 INSIG2 EFNA5 TSHZ1 DUSP6 SEMA3A CCND2 ACTA2 TAGLN GALNT15 TBX5 G0S2 ZIC1 SYNGR2 THBS4 PNMA2 PCP4 RAP2B C2 LGALS3BP AKR1C1 PAPPA DCLK1 CCBE1 TMEM35A SCAMP1 GRAMD2B JUP MASP1 PDLIM5 ALDH1A3 LPIN1 SLC1A7 HOXB7 CABLES1 CPNE8 NFATC1 MATN2 WIF1 IRAG1 SSTR1 NTM IGF2 TGM2 NTRK2 MMP27 FLRT2 RAB27B EFHD1 F10 HNRNPDL CHMP5 CNTN1 CLCA2 EPHB2 PHLDA2 CD44 DOK5 PSG7 FYB1 MAMLD1 ASTN1 AJUBA NPTX1 PIEZO2 SCHIP1 SAT1 KCNK1 ARHGEF9 ASS1 HPGDS PDCD1LG2 MAP3K4 OSR1 RARRES2 GLCCI1 SHROOM3 ETV1 SLC1A3 ANK2 CYP1B1 ABCA8 MREG TPD52L1 POMZP3 L1CAM RNF150 HSPA4L ASPA ITGA11 SPON1 AP1S2 USP9Y PSG6 GJA3 MMP3 ADAMTS1 LRP4 CA12 FAM13C FYN HAS2 IL6 SERPINI1 SLC30A4 SLC43A3 TRPV2 BMPER ACKR3 FGF1 RHOJ CHST15 VWCE ERMP1 PCDH7 NRCAM ECHDC2 TRIL CAMK2D TLE3 MAFB CLSTN2 SESN1 CYGB PSG9 ARL4A PDK4 CLEC2B ST3GAL6 NHSL1 PSG5 COL4A5 NEXN FBXW7 HRH1 PRICKLE1 AMPD3 LIMS2 CLIC6 XPNPEP2 NAV3 FADS3 CELF2 PLCE1 SLC16A4 GALNT12 RPS4Y1 POSTN OSR2 OSBPL8 TBX18 TINCR TSPAN8 SGK1 ELAPOR2 INS EDIL3 RASEF ARHGAP24 TGFBR3 SCARA3 CHI3L2 PPM1H PDGFRL KRT7 BAIAP2L1 MMP12 AGTR1 TBX4 MAOA PRLR MGP B3GNT5 HSD11B1 SKAP2 KCTD16 HOXC10 PCOLCE2 SRD5A2 COL6A1 HOXC8 MSX1 CPXM1 HAPLN1 APOE MEGF6 WNT5A IDH2 RNF144A MDM2 TNXB CREB5 SLC7A5 TLR4 GALNT6 HACD2 HSPB7 CH25H TRHDE CHN1 TGFBR2 PLCB4 NRN1 SPINT2 IRX1 FZD2 DIRAS1 PLD1 TBX15 TRIM14 COX7A1 DNM3 LPCAT2 SLC39A8 SLC2A1 DSG2 CARD16 TIGD2 NPR3 PLXDC2 ARHGEF3 ABCA6 EPDR1 SIPA1L2 PSD3 HTR2B LEPR MEIS1 SLC7A14 SCRG1

Column: supp_JME-14-0029_Supplementary_table_1.xls-Sheet1-Background_IP_x3
Caption: Supplementary Data
Genes (39): HNRNPM KRT2 HSPA1A MYH10 PHB2 KRT8 ACTB HSPA8 KRT9 KRT10 KRT1 RPL4 RAI14 MYO1C TUBA1A LDHB GIPC1 VIM MYL6 MYH9 PPP1R12A SPTAN1 MPRIP HSP90AA1 EEF1A2 HSPA1B VDAC1 ALDH18A1 MYL12B TUBB MYO18A SPECC1L PYCR2 DBN1 VDAC2 EEF2 KRT19 MYO6 SPTBN1

Column: supp_JME-14-0029_Supplementary_table_1.xls-Sheet1-CUL7_IP
Caption: Supplementary Data
Genes (609): NUDT16L1 SAFB CSTF3 CPSF6 PHIP RPL3 ALYREF SON PSMA5 RPS2 NOL11 LAS1L TBL3 EIF4A3 MYEF2 EPRS1 CBR1 RIF1 YES1 DDX42 XRN2 APMAP H2AC19 RPS13 EIF4A1 MRE11 CDC5L CHD4 GLO1 IGF2BP1 GRN RPS14 HMGA1 HNRNPA2B1 RACK1 NUP93 GCN1 TUBB2B HYOU1 HNRNPK PRPF19 LONP1 RPL35 EEF1B2 RBM39 ILF2 ZC3H11A NUDT21 PSMD11 GART CIZ1 TFRC SUMO1 RAB7A ADAR RPS9 CAPZA2 KIF5B DDX47 PPAN KRT17 SLC12A2 SFPQ DAZAP1 HSP90AB1 MYO1B MCM7 ATP6V1A SUPT16H ATIC AURKB ACIN1 HADHA SLC3A2 FLOT2 CLIC1 H2BC15 RBMX SSRP1 CLTC PLEC SNRPA1 SNRPD3 DNAJC7 HNRNPA3 DDX56 DDX17 ACTN4 INA NPM1 PFKP FASN DSG2 PCBP1 SF3A2 RPS6 HDAC2 AAAS RPF2 APP LRWD1 ACSL3 H4C9 WDR3 STOML2 RPL11 H4C12 NUP98 H4C15 H2AC18 ACTA1 TIAL1 CRKL BCLAF1 SRSF7 RANGAP1 LMNB1 YBX1 DDX46 EWSR1 SQSTM1 LIMA1 MKI67 RRP9 POLR2A TPI1 EEF1D HSPD1 NUP210 SYNE2 IQGAP1 ETFA VCP BOP1 NUP107 TCOF1 LGALS3BP SRRM2 BAZ1B CCT5 RAB1A PES1 CS NNT DRG1 TMPO SNRNP40 TTN GOT2 STIP1 ARF1 HACD3 DARS1 ACTBL2 FLOT1 NOC2L MIF PLD3 EFTUD2 ATAD3A RTCB CCT4 H2AZ2 TUFM JUP EIF5A ARHGDIA TUBB4B RBM25 COPA SAFB2 LMNA TP53 WDR75 PRKCSH CAPZB PFN1 DDX1 TRIM25 PRMT5 MT-CO2 RUVBL1 CBX3 PRDX6 H2AC21 FXR1 IARS1 RSL1D1 SUPT6H ARPC3 RBBP4 TPM3 RPS10 RPL13 ANXA5 WDR36 BRIX1 NCOA5 SMC1A LDHA YWHAZ NPEPPS LRPPRC FLNA LMNB2 ECHS1 TIMM50 ACLY RPS18 EBNA1BP2 POLDIP3 PABPC4 SPEN NUCLEOLIN FUBP1 HBA1 CKB RBM10 GNA13 SNW1 ACTN1 MAP1B DDB1 YWHAB SRSF9 SRSF3 PRKAR1A UBTF HSD17B4 H4C11 RBM15 ELAVL1 GLUD1 NIPSNAP1 XRCC1 WDR43 ATP2A2 RPLP0 RBM14-RBM4 NDUFS3 CUL7 H1-10 CCT8 PDIA4 DDOST MYBBP1A DDX6 ERLIN1 KPNA2 HNRNPH3 PTPRF ACTR2 GSTP1 NUP43 TMOD3 CCT2 HNRNPR CCT7 RPL12 RPL15 FBL PCNA RPL19 RPL8 PSPC1 U2AF2 PPIA SHMT2 THRAP3 CCT3 HSPA9 DDX27 RPL10 DNAJB11 RPL18 HADHB HLA-C GANAB TOP2A IK THOC2 SNRNP70 RPL7 SRSF6 CBX1 IDH3A RCN1 ARPC1A CAPZA1 HNRNPL PSMC5 CPSF1 RPS27A CHD1 GET3 H4C3 RACGAP1 ARGLU1 IMPDH2 RAE1 RRP15 RNPS1 TUBA1B HNRNPDL SMU1 CALR RUVBL2 RPL14 RAB10 TAF15 H4C6 DDX5 RPSA PGRMC1 RPS25 PARP1 SAR1A TARS1 RPL10A DHCR7 HBA2 ZC3H14 ATP1A1 TRIM28 SLC1A5 EZR HNRNPH2 SRSF10 RAB9A RPLP2 NOP58 IDH3B AHCY TECR RRP12 TOP1 MAPK1 SEC22B SNRNP200 HNRNPAB SF1 EEF1G PSMD2 RPS26 H4C2 EMD UCHL1 TUBA4A RANBP2 PDIA6 GAPDH RALY PKM TNPO1 EIF6 SLC20A1 CBX5 EMC1 CAD COX5A RRS1 DDX50 CSTF2 RPS3 EPPK1 PELP1 KRT6C MACROH2A2 SNRPE MTHFD1 IGF2BP3 AHNAK EIF4G1 NUP155 SF3A3 PFKL U2AF1 ETFB SMARCA5 DYNC1H1 RPS3A NUP205 RAB14 ANXA2 RPL23 ITM2C RPL6 HNRNPUL1 RRBP1 CKAP4 STAU1 SRRT PUF60 XRCC5 CSNK2B CORO1C MMAB RRP1B SF3B2 AFDN ACTR3 MDN1 RAB5C NAT10 PABPC1 CDK1 APRT CFL1 ERP44 RAB5B ATP5PO NUDC CCN1 TLN1 ZNF638 DDX3X BAG2 PPIB PDIA3 GSN EIF4H PGK1 HNRNPUL2 GOLGB1 MDH2 YWHAG RCC1 SERPINH1 SYNCRIP TFG SLC25A5 TOR1A PHB1 KHDRBS1 DHX15 ZNF326 PIN1 TCP1 SF3B3 VTN CHCHD3 TMEM59 TARDBP DEK RBM4 RAB21 RPL21 PCMT1 CANX PRMT1 RPL23A RPS5 RPL27A NUP160 H4C4 HSD17B10 RPL36 H4C14 PRKDC HNRNPC FUBP3 RPA1 ILF3 RPS8 U2SURP GNL3 PRDX3 BAG6 KPNB1 CALD1 EEF1A1 SNRPB CCT6A P4HB ACAT1 TOP2B WDR18 PWP2 PAFAH1B3 H2BC21 NAP1L1 HINT2 RPL9 BPTF NOP2 USP39 DSP GNL2 NONO ATP5F1B DDX21 CSNK2A1 ENO1 NIFK HNRNPH1 MATR3 PPP1CA HNRNPF PA2G4 TUBB6 FUS PRPF8 SUPT5H MACROH2A1 RCC2 POLR2E SND1 TRAP1 SPINT2 RPS4X NOLC1 H4C13 YWHAE MACF1 NUMA1 RAD50 ARPC2 PPP2R1A HLA-A DKC1 RPL7A PRPF6 KRT18 PDCD11 HPRT1 HNRNPD TXNDC5 SMCHD1 PSMD6 ATP5F1A C1QBP HSPA5 GPD2 H4C1 NOP56 KRT14 H1-4 SNRPA PDLIM1 SURF4 H4C16 KRT5 PRPF40A SART1 SNRPD2 KHSRP GTPBP4 DDX39B HSP90B1 FIP1L1 CENPF RPL7L1 ZFR HNRNPA0 H3C15 TAGLN2 DDX23 OLA1 SF3B6 FLNB RBM14 RPL29 DDX18 RAN PSIP1 FKBP4 SF3A1 IMMT H3C14 HNRNPU SF3B1 PCBP2 PHGDH NUP35 MDC1 DHX16 H3C13 CIT ANXA1 ATP5PB YWHAQ PRDX1 GPI RAB11B ABCB1 SEC23A TMED9 IPO5 PTBP1 HEATR1 TPR HP1BP3 HNRNPA1 UBA1 SRSF1 TEX10 RALA H4C5 DHX9 H4C8 LUC7L3 TFAM NOL7 PNN XRCC6 LRRC59 NUP214 CPSF7 SMC3

Column: supp_JME-14-0029_Supplementary_table_1.xls-Sheet1-OBSL1_IP
Caption: Supplementary Data
Genes (585): VCP EXOSC9 FLOT1 CORO1C THOC2 RPS27A ARPC2 RPL14 MDC1 SUPT5H IRF2BP1 RPL3 HSPA5 MTA2 SEC23A CSNK2A1 PBRM1 SFPQ SLC25A5 RAN GANAB PES1 SUPT16H SCAF4 SNRPA1 CCT5 UBTF PDIA6 CCT2 SMU1 CCT8 ACTN4 C1QBP PRPF40A SERPINH1 H4C16 NOL11 SNRPD3 FUS RRP12 ACSL3 TRA2A YLPM1 TMPO H4C13 FUBP3 AATF H1-10 TUBB2B NUP107 SART1 RBBP4 CENPF KRT18 UTP6 DHX16 TRA2B H4C14 SMARCC2 HNRNPF NOC4L ABCF1 H4C6 H4C8 MCM3 POLR2A CPSF7 MFAP1 SCAF1 NAT10 TOP2B EEF1G RBMX SCIN TUFM UBAP2L SF3B1 CCAR2 H4C5 NUP133 NUMA1 NUDT21 SMC3 RPL18 NUCLEOLIN INA HDLBP GAPDH PDIA4 CAPZB NUP155 DDX41 CTNNA1 SYNCRIP DSG2 DDX3X JUP ITPR3 TRRAP PTBP1 RPL19 ZC3H14 RBM8A BCLAF1 H2AC19 RPS9 RPLP0 RIF1 STRBP EFTUD2 RPF2 IMMT TPM3 XRCC6 RBM28 RUVBL2 PRPF19 CBX3 CCDC86 KHSRP PRP4K MRTO4 DKC1 NDC1 RPSA PPP1CA NLE1 MACROH2A1 KPNB1 DHX8 RPS2 TPI1 HNRNPL RTRAF PCBP1 IK H3C13 SPTBN2 TUBB4B HSPA9 MCM5 DDX47 NUP58 BAZ1B VDAC3 UBA1 DNAJA1 PPIA DDX27 PLEC TCP1 CHERP SRSF6 XRN2 DDX42 SCRIB ZNF326 SEC22B MACROH2A2 DDX21 IGF2BP1 HBA2 HNRNPA2B1 NIPSNAP1 EMD ENO1 THOC1 LDHA CAPZA1 RPS3A RRS1 EIF6 SNW1 DDX1 TRIP12 NES H4C15 GSN WDR18 HNRNPK KRT33B RPS6 TPR HNRNPU EP400 HSP90AB1 COPA DDX17 ILF2 RRP9 SF3B2 SMARCA4 RPS4X WDR46 SRRM2 DDX56 NEFL H4C12 TCOF1 SAFB2 NUP62 KRT17 NIFK DEK SRSF7 CALD1 PNN RNPS1 NUP98 WDR36 GPI CIT RPN1 DDX46 DST KIF22 WDR3 HNRNPAB U2AF1 RCC2 ACIN1 TOP2A TIMM50 RPL6 FUBP1 HNRNPA1 SRSF11 MDN1 EXOSC6 LMNB2 RBM14 NUP160 H4C4 PRPF4 KRT86 PDS5B SNRPE RTCB HNRNPH2 SF3A2 DDX10 H4C2 RANGAP1 LMNB1 RBM4 OBSL1 H2AC1 RBM14-RBM4 YBX1 ACTR2 FTSJ3 PRPF3 RPL7L1 SNX9 IMP3 SHMT2 ATP5F1A HACD3 EMG1 PRMT1 UTP20 H2BC21 PRDX1 RPS8 NOP56 AQR ATP5F1B NOC2L PHIP PQBP1 TIAL1 PLOD1 TRIM28 EEF1A1 TAF15 MACF1 FIP1L1 HBA1 H2AZ2 NCBP3 TNPO1 SRCAP TLN1 RBM15 HSPD1 KHDRBS1 GATAD2A HEATR1 TUBA4A DSP SPEN ABCD3 XRCC5 SEPTIN9 RPL7 AHNAK TEX10 SRSF3 ZC3H4 UTP14A RPL8 DDX50 WBP11 SRSF9 ACTR3 NOL6 CKAP4 PKM NIPBL CAPZA2 PPP2R1A CKB MKI67 ILF3 GAR1 ACTBL2 NUP153 POM121 ZNF638 NKRF PPIB PCM1 NUP93 AAAS ELAVL1 U2AF2 RPL10A HNRNPH1 SUN1 CDC5L EXOSC10 THRAP3 PDIA3 PSIP1 SNRNP40 RAE1 RPL15 KRT14 SSRP1 SNRPB LAS1L STOML2 ARPC3 SLTM YWHAE ACLY BAG2 RRP1B RBM12B CAD FLNB SUPT6H CEBPZ CTNNB1 GTPBP4 ALYREF NUP210 DHX15 TRAP1 CHD4 DDB1 MATR3 SNRNP70 TAGLN2 NOP58 KIF2A CHCHD3 XPNPEP3 HNRNPR NPM1 SRRT RAD50 NUP85 KIF14 YWHAQ KRT82 PFN1 ANXA1 MTREX GNL2 CSNK2B TUBA1B SUMO1 DDX5 TJP1 CPSF1 STAG2 PPAN PA2G4 MRE11 LMNA SNRPA CGN CLTA POLR2E PDLIM7 COIL SF3A1 UTP4 LGALS3BP ACTA1 PCNA NCOA5 AP2A1 TBL3 EPPK1 RPL12 GNL3 ZFR U2SURP CLTC KPNA2 SND1 FLOT2 RACK1 EZR EIF4A1 DNTTIP2 RRP1 NUP214 UTRN DDX6 EWSR1 PUF60 MDH2 DYNC1H1 CHTOP CPSF6 H2AC18 CPSF2 GOLGB1 PSPC1 DDX52 FASN WDR75 HNRNPH3 KDM1A RBM10 CRNKL1 BCAS2 RPL23A HMGA1 RANBP2 DDX54 NOLC1 SEC24C ADAR DDX39B HDAC2 HNRNPC EBNA1BP2 URB2 SUGP2 POLR2B TP53 H4C9 HNRNPUL1 H4C3 SRSF2 H3C15 PCMT1 NOP2 MGA EIF4A3 RALY WDR43 AFDN RSL1D1 RPL13 KRT5 RBM39 SAFB CHD1 RPL11 H1-0 LUC7L3 PRDX3 MAP4K4 SON CBX1 HNRNPDL PHGDH DAZAP1 ANXA2 MCM2 PCNT UHRF1 CHAF1B EIF5B PRPF6 HMGA2 PELP1 XAB2 PCBP2 PARP1 SF3B3 HNRNPUL2 DDX18 HNRNPA3 H2BC15 SMARCA5 IGF2BP3 PRPF31 SNRPB2 NONO CCT6A PHB1 CTTN LBR TCF20 HNRNPA0 HSD17B10 RBM25 USP39 SRSF10 MCM6 SYNE2 H4C1 RPL5 SF3A3 MCM7 FBL BOP1 CIZ1 DDX23 DHX9 DHX30 NUP205 POLDIP3 HNRNPD ATP5PO MYBBP1A LIMA1 YWHAZ BRIX1 SYNE1 CDCA8 PPP1R10 ACTN1 SNRNP200 NCBP1 FLNC NXF1 SRRM1 PRPF8 SF1 PDCD11 GTF3C1 RCC1 H1-4 NUP35 PABPC1 EIF3A CDK1 SMCHD1 HSP90B1 LRRC59 ATAD3A ZC3H11A SRSF1 SNRPD1 PUM3 RBM17 NUP54 HP1BP3 RUVBL1 BRD2 RPL7A H4C11 IQGAP1 TJP2 XPO1 CBX5 GCN1 FLNA CCT3 EDC4 CSTF2 PWP2 TOP1 SMC1A PRKDC MYEF2 H3C14 URB1

Column: supp_JME-14-0029_Supplementary_table_1.xls-Sheet1-CCDC8_IP
Caption: Supplementary Data
Genes (531): UBA6 CCT3 CAPZA2 NCLN LRRC40 ANXA2 CLTC INTS1 SCRIB RAB5C ACLY GNAS SART1 SMC1A ATP5F1C CAT MCM3 KRT14 ASCC3 PARP1 SMC3 RPS11 RB1CC1 MKI67 NONO GAPVD1 CSE1L SCAMP3 USP9X EMC3 SMC4 FOXC1 CHCHD3 DDX21 RANBP2 CCT2 JUP CCDC8 MYO9B PAWR HNRNPF CEP170 HSD17B4 FASN FBL TIMM50 NF1 UTRN RPL22 RPS2 LARS1 GART CPSF6 ALB SVIL DDX50 ATXN10 SKIC3 NUMA1 RRAS2 DDX5 PHGDH LRPPRC PHB1 RPS18 IGF2BP2 TRIP13 HRNR RBM14 BTAF1 CNOT1 AIFM1 EPB41L2 P4HB CHTOP ZBTB21 ACADVL KIFC1 XPO7 SNRNP200 NPM1 CAPZB KRT18 ATP1B1 RAB1A HNRNPH1 UGGT1 YWHAE AARS2 HAUS5 HLA-A GRK6 CKB STX7 LMNB1 SYNCRIP EWSR1 LMO7 ACTG1 TCP1 PSMC1 RPL3 EHD4 NEDD4L FAR1 CHD3 YWHAG PEX5 CNNM3 ELAVL1 PCNT TOP2A ATP5F1B AKAP8 YWHAQ RPL6 NACA AFDN TMOD3 DHX30 IGF2R CKAP2L RPL10A MATR3 CDC23 CGN VANGL1 NUP93 KRT77 GNA13 CCT7 KHDRBS1 LMAN2 TBC1D15 SMARCC2 LMNA PRKCA LIMA1 UHRF1 KRT80 SCIN SMARCA5 ZNF24 NCDN RPS19 RAB14 MARK2 ATP1A1 RPAP1 KIF7 PGRMC2 CAD UQCRC2 KRT16 SPECC1L STAT1 LIG3 EEF1G NRP1 IARS1 CACNA2D1 HNRNPL MTCL2 LASP1 DYNC1H1 MTHFD1 H1-4 ANXA11 GRN TNPO1 PRKDC PTBP1 VCP IQGAP1 FXR1 CPSF4 MAP1B EIF3C IRS4 CXADR HADHA OBSL1 FLOT2 ITPRID2 TRIP12 AFG3L2 UFL1 PDIA6 CCAR2 PHLDB2 ACSL3 HLA-C DDX17 SRC RTCB DRG1 NOP9 AHNAK TRA2B STXBP2 ERAL1 SEC22B F11R DDX19A SLC25A6 HSP90AB1 MYO1D CTNND1 ATP5PB RPS8 MYH14 PKP3 KHSRP NUCLEOLIN HEATR1 USP39 COPB1 MCM6 PFKP TPR KRT84 PDIA3 DSG1 MYO1B NUP205 EIF2S1 NIBAN1 PSMD1 LGALS3BP DDX3X LAMC1 LSR PLEKHG3 TPI1 POLDIP3 KRT5 TBK1 POLR2A PSMD3 RP2 GIGYF2 PPP1R9A SF3B1 TAP1 PGAM5 SMPDL3B VAMP3 LUC7L CEP290 ANXA6 LAMB2 IPO7 SMC2 NPEPPS EFNB1 FKBP8 KPNA2 RPL18 EP400 HNRNPA1 RPL13A DOCK7 SPTBN2 EPPK1 ZNF318 NSF NOP2 POLR1A KPRP ETFA TUFM TRIM28 SND1 SLC1A5 HNRNPA0 ZC3H14 SLC12A2 DICER1 ITPR3 MCM2 LRRC59 FLOT1 SF3B3 TP53 ATP5F1A CUL7 SFXN1 PALM2AKAP2 PRPF8 BAZ1A MCM4 ZFR HEATR5B F5 SACK1H CKAP4 GADD45GIP1 PABPC1 CASP14 IGF2BP3 DSG2 PGRMC1 RRP1B HELLS GEMIN2 SUGP2 STIP1 SERPINB12 FLII RALA EIF3D ITGB1 PDCD6IP ATP2A2 PACSIN3 RPL14 RPLP0 EFTUD2 PDCD11 LDHA RAB35 ACTC1 GTSE1 MTDH SLIT2 RPS3 ATP5PD MDH2 KPNB1 MYL6B CHAF1B SMCHD1 TUBB6 NUP188 TOR1AIP1 GAPDH ARHGDIA AMOT GAS2L3 IMMT PDIA4 CANX HERC2 ARHGEF2 DST BLMH RFC5 SACS UBR5 HDAC2 ITPR2 RARS1 EIF3A RUVBL2 POLR2E PHLDB1 CAND1 YBX1 PUM1 OFD1 ABCF1 PLEC SLC25A3 PI4KA ABLIM1 ARG1 RFC3 EXD2 ZNRF2 NNT MCM5 HNRNPR MDN1 NDC1 PA2G4 SRSF9 ENO1 CHMP6 STX4 GOLGB1 COPA KRT6A NEURL4 ANAPC7 EXOC3 MAP4 RPL5 LYN XRCC5 RFC2 MYBBP1A MYO5A KRT78 SEC16A CNP HNRNPH3 ACTN4 ILF2 UTP20 H4C13 MFAP2 PSMD2 EMD NOP58 AGPS RBMX STOML2 PRPF6 EIF3B NOP56 PCBP2 MYO5B PRKAA1 HSPA4 NUP155 TJP1 TUBA1C RPL7A CEP350 CKAP5 ATAD3A MCM7 HOOK3 ADNP NSUN2 CPNE8 SLC25A13 UBA1 TMPO MPZL1 RPS3A EEA1 CTNNB1 MLF2 GCN1 SNX2 C19orf47 PRKAR1A TAF6L ELP1 IGF2BP1 RBM4B TRAP1 ZNF512B SLC3A2 GNB1 GNAI2 FLNA HSPD1 NOC2L HDLBP MYO5C DSP ILF3 RPL9 DARS1 MYCBP2 CDK1 EMC2 HSP90B1 TRIM25 CCT8 BAZ1B EIF4A1 SNRPB2 PFKL PKP1 XRCC6 HSPA9 EDIL3 GALNT2 SRPRB MACF1 RPS4X RPA1 HSPA5 UCK2 CHD4 RPS14 G3BP1 PCM1 GLE1 ARCN1 EIF4G1 SPECC1 PLXNB2 NEFL SNAP23 HUWE1 GTF3C5 LMNB2 HNRNPU CPNE3 IRAK1 CTNNA1 SERPINH1 GTF3C1 CCT6A FLNB PKM SACK1B RUVBL1 KIAA1671 UBC RPL11 FBXW8 YWHAH BBS7 AURKB RPL8 ATP6V1B2 EPRS1 RPL7 ABCF2 ATP2B1 MSH2 RPL28 NIPBL DHX9 FYN STAU1 SFPQ PPP2R1A EEF1A1 ZNF326 YTHDC2 XPO1 PABPC4 SF1 RCC2 VARS1

Column: supp_JME-14-0029_Supplementary_table_1.xls-Sheet1-All_3
Caption: Supplementary Data
Genes (189): NUMA1 PDIA3 DSG2 MDH2 PHB1 RCC2 USP39 SFPQ PHGDH PCBP2 H4C13 RTCB GOLGB1 SNRNP200 ZFR MDN1 LMNB2 HNRNPH1 PTBP1 SMARCA5 LDHA PARP1 RPL8 SMCHD1 RPLP0 FASN IMMT SYNCRIP ELAVL1 NUCLEOLIN CHD4 YWHAE EEF1G ATAD3A NOP56 RPL7A ACSL3 RPL10A LGALS3BP IGF2BP1 KRT18 LIMA1 HSPA9 DDX5 CDK1 CLTC SERPINH1 RBM14 ATP5F1A SMC3 TOP2A ILF2 ZNF326 LMNB1 KPNB1 DSP LMNA SEC22B ACTN4 HEATR1 RPL6 CKAP4 SRSF9 RANBP2 TPI1 AHNAK IQGAP1 CAPZB MKI67 RUVBL1 PPP2R1A EWSR1 IGF2BP3 CPSF6 POLDIP3 MYBBP1A CCT2 TRAP1 ACLY ANXA2 SND1 VCP CCT6A MATR3 XRCC6 FLNA PABPC1 PKM HNRNPL RBMX TUFM PRPF6 RRP1B TNPO1 HDAC2 RPS8 KRT14 HNRNPA1 CAPZA2 DDX50 CKB EEF1A1 PLEC LRRC59 RPS4X HSP90AB1 NOC2L EMD DDX17 CAD TCP1 KPNA2 STOML2 BAZ1B RPS3A RPL3 PDIA4 TMPO SF3B1 FLOT2 NOP58 GAPDH RUVBL2 TP53 CCT8 RPL14 EPPK1 RPS2 AFDN PA2G4 COPA YWHAQ EIF4A1 HNRNPR HNRNPA0 HNRNPF DYNC1H1 PDCD11 DHX9 DDX3X NUP155 XRCC5 TIMM50 KHSRP FBL MCM7 YBX1 DDX21 GCN1 ILF3 TPR RPL11 EFTUD2 SF1 NUP205 HNRNPU SF3B3 PDIA6 FLOT1 RPL18 NUP93 TRIM28 HSP90B1 KHDRBS1 POLR2E KRT5 HSPA5 ATP5F1B POLR2A TJP1 RPL7 NOP2 ENO1 MACF1 H1-4 PRPF8 ZC3H14 PRKDC NPM1 HNRNPH3 UBA1 FLNB JUP CHCHD3 SART1 HSPD1 CCT3 NONO SMC1A
